Source: Rummagene, which extracts columns of genes from supplementary tables. Genes are given as human symbols even where the study used another organism, and not in the table's order.

Genes (5): SLC22A1, SLC22A2, SLC22A4, SLC47A1, SLC47A2
Column: ocae256_supplementary_data.docx-23-Gene

Paper: PMC11631078
